Paper: PMC6888282
Gene lists read by software from the paper's tables and supplementary files (Rummagene). Names were converted to human gene symbols, whatever the organism studied; row order is not kept.

Column: materials-12-03715.nxml--Epoxy_Resin_Coating
Caption: coating materials consisted of an epoxy resin and hardener. Material properties are summarized in **Table 1**  Material properties of the selected commercial epoxy resin coatingsC1C2C3C4C5C6
Genes (5): C2, C3, C4A, C5, C6
